Paper: PMC4786872 (part 3 of 3)
Gene lists read by software from the paper's tables and supplementary files (Rummagene). Names were converted to human gene symbols, whatever the organism studied; row order is not kept.

Column: ncomms10963-s4.xlsx-Udeshi_et_all_2012_GG-sites-Unnamed_9
Caption: Supplementary Table 3Comparison with ubiquitomes
Genes (278): ABHD17A, ABI1, ACOT7, ACTB, ACTG1, ACTG2, ADAR, ADARB1, AHCYL1, AK2, ALDOC, ALMS1, AMBRA1, ARHGEF2, ARL17A, ATP12A, ATP2A1, ATP2A2, ATXN3, AURKC, BABAM2, BAG6, BAZ1B, BCL11A, BKGD, BOLA2, BRCC3, BTN3A1, BZW1, CAMK2G, CBLB, CCT3, CD1E, CD46, CDC42BPA, CDCA7L, CDK11B, CDK5RAP2, CDK5RAP3, CELF1, CELF2, CEP57, CHL1, CHTF18, CKLF, CLINT1, CLTCL1, CNBP, CNTROB, CSNK2B, CTNNBL1, CYFIP2, DCTN3, DCUN1D1, DDX17, DDX19B, DTL, DYNLRB2, DYSF, EHMT1, EID1, EIF4A2, EIF4G1, EIF4G2, EMSY, EZH2, FAF1, FGFR1, FLNB, FNBP1, GART, GDI2, GGA1, GIGYF2, GLYR1, GNAS, GPANK1, GPS1, GTF2I, H1-3, H1-4, H2AC11, H2AC15, H2AC25, H3C1, HAUS6, HCFC1, HDAC2, HELLS, HIF1A, HJURP, HLA-A, HLA-B, HLTF, HNRNPA1, HNRNPAB, HNRNPC, HNRNPCL1, HNRNPD, HNRNPK, HNRNPU, HNRNPUL1, HSP90AA1, HSP90AB1, HSPA2, HSPH1, HTRA2, IFFO1, IFI16, IFT122, IGF2BP2, IKZF1, IKZF2, IL32, ILF3, INTS11, IPO5, JMJD6, KCNAB3, KHDRBS2, KIF1A, KIF20B, KIRREL1, KMT5A, KNL1, LARP4, LMNA, LSM14B, LTAP1, MAEA, MAGED2, MAP2K3, MAPK1, MARF1, MCM7, MDM2, MEAF6, MED12, MED16, MED23, MED25, METTL13, MPP1, MTX1, MYB, MYEF2, MYLK, MYO7A, NAA15, NAPRT, NASP, NBR1, NCBP2, NCKAP5L, NCKIPSD, NET1, NGLY1, NLRC3, NLRC5, NME2, NSUN5, OTUB1, PABPC1L, PABPC3, PABPC4, PAK3, PARP14, PBRM1, PCBP3, PCID2, PCYT1A, PEX19, PFKFB3, PGAM2, PHF8, PKM, PLEC, PLEKHB2, PML, POTEE, PPFIA3, PPP1CA, PPP1R7, PRB3, PRKRA, PRMT1, PRPH, PSMA2, PSMA7, PSMD4, PSMD6, PTBP3, PTOV1, PTPN6, PUM2, RANGRF, RBCK1, RBM23, RBM39, RBMS1, RDH11, RGPD2, RHCE, RHOC, RHOT1, RNF216, RPA2, RPL10, RPRD2, RPS2, RPS4Y1, RPS9, RTEL1, RTN3, RUNX1, RUNX2, SBF1, SERBP1, SET, SETX, SKP1, SLCO4A1, SMARCD2, SMC1A, SMG7, SNRNP200, SNRNP70, SPTB, SRRT, SRSF2, STMN2, SUMO1, SUMO3, SUPT6H, TAPBP, TBCD, THEMIS, TMCO1, TMEM131L, TMEM59, TOP2A, TPM3, TRIM5, TSC2, TTN, TUBA1A, TUBA4A, TUBAL3, U2AF1L4, UBAP2L, UBC, UBE2D2, UBE2V1, UBE4B, UCKL1, UHRF2, UIMC1, USP34, VDAC2, WDR48, WDR59, WIPI2, XPNPEP1, YBX3, YOD1, YWHAH, ZC3H14, ZC3HAV1, ZC3HC1, ZDHHC17, ZFYVE28, ZMYM2, ZMYM3, ZNF3, ZNF433, ZNF726, ZNF76, ZNG1E

Column: ncomms10963-s4.xlsx-Udeshi_et_all_2012_GG-sites-Unnamed_10
Caption: Supplementary Table 3Comparison with ubiquitomes
Genes (248): ABCG1, ABHD17A, ABI1, ACACA, ACOT7, ACTB, ACTBL2, ACTG1, ACTG2, ADAR, AHCYL1, AIF1, AK2, ANKHD1, ARHGEF7, ARL17A, ATP12A, ATP2A2, ATP2C1, ATXN3, AURKC, BABAM2, BAG6, BAZ1B, BRCC3, BTN3A2, CAMK2G, CAPZB, CBLB, CCT3, CD46, CDK11B, CDK5RAP3, CELF1, CEP57, CHTF18, CKLF, CLTCL1, CMPK1, CNBP, CNTROB, CPNE1, CSNK2B, CTCFL, DCUN1D1, DDAH2, DDX11, DDX17, DGUOK, DHDDS, DNMT1, DTL, DYNLRB2, DYSF, EEF1A1, EHMT1, EID1, EIF3D, EIF3L, EIF4A2, EIF4G1, EIF4G2, ELF2, ELMO2, ESYT2, EZH2, FAF1, FCRLB, FGFR1, FLNB, FNBP1, FPGS, GANAB, GART, GIGYF2, GLYR1, GNAI2, GNAS, GPANK1, GPS1, GTF2I, H1-3, H2AC11, H2AC16, H2AC18, H3C4, HBS1L, HCFC1, HELLS, HIF1A, HLA-A, HLTF, HM13, HNRNPA1, HNRNPAB, HNRNPCL1, HNRNPD, HNRNPK, HNRNPU, HNRNPUL1, HSP90AB1, HUWE1, IFFO1, IKZF1, IKZF2, IL32, ILF3, INTS11, KDM1A, KDM5B, KHDRBS2, KIF1A, KIF20B, KIRREL1, KMT5A, KNL1, LTAP1, MAGED4, MAP2K3, MAP2K7, MAP4K4, MAPK1, MAPK8, MARF1, MBNL1, MCM7, MEAF6, MED12, MED16, MED23, MED25, METTL13, MOB1A, MSTO1, MYB, MYH11, MYO7A, NAA15, NBR1, NFYC, NLRC3, NLRC5, NSUN5, NUP98, ODF2, P2RY4, PABPC1L, PABPC3, PABPC4, PAK3, PARP14, PBRM1, PCBP3, PEX19, PFKFB3, PGAM2, PHF8, PKM, PLEC, PLEKHB2, PML, POTEE, PPAN, PPFIA4, PPP1R7, PRPH, PSMA1, PSMB9, PSMD6, PTBP1, PTOV1, PTPRC, PUF60, RALY, RASGRP2, RAX, RBBP7, RBCK1, RBM23, RBMS1, RDH12, RHOC, RHOT1, RNF216, RNGTT, RPA2, RPL10, RPL7A, RPS4Y1, RTN3, RUNX1, SBF1, SERBP1, SKP1, SMARCA4, SMARCB1, SMARCD2, SMG7, SNRPN, SOAT1, SREBF1, SRRT, SRSF1, ST13, STIL, STK24, STMN2, SUMO1, SUMO3, TCF7, TMCO1, TOM1, TOP2A, TPM3, TRAF2, TRIM23, TSC2, TTN, TUBA1A, TUBA1C, TUBA3C, TUBA4A, TUBB, TUBB3, TXNRD1, TYMS, U2AF1L4, UBA52, UBE2D2, UBE2V1, UBE3A, UCHL5, UCK1, UHRF2, UIMC1, USP34, VAMP3, WIPI2, XRCC6, YBX1, YOD1, YWHAH, ZC3HAV1, ZC3HC1, ZDHHC17, ZMYM3, ZNF726, ZNF844

Column: ncomms10963-s4.xlsx-Udeshi_et_all_2012_GG-sites-Unnamed_11
Caption: Supplementary Table 3Comparison with ubiquitomes
Genes (189): ABCG1, ABHD17A, ABI1, ACACA, ACOT7, ACTB, ACTBL2, ACTG1, ACTG2, ADAR, ADARB1, AHCYL1, AK2, ANKHD1, ARHGEF2, ARHGEF7, ARL17B, ATP1A3, ATP1A4, ATP2A2, ATP2C1, ATXN3, AURKC, BAG6, BCL11A, BRCC3, BRI3, BTF3, CAMK2G, CBLB, CD1E, CDC42BPA, CDCA7L, CDK11B, CELF1, CELF2, CKLF, CLTCL1, CNBP, CNTROB, CSNK2B, DDX11, DDX17, DNMT1, DTL, DYNLRB2, DYSF, EHMT1, EID1, EIF3L, ELF2, ESYT2, FAF1, FCRL2, FLG, GDI2, GGA1, GLYR1, GNAS, GTF2I, H1-4, H1-5, H2AC13, H2AC17, H2AC18, H3C3, HAUS6, HELLS, HJURP, HLA-A, HLTF, HM13, HNF1A, HNRNPAB, HNRNPD, HNRNPK, HNRNPUL1, HSP90AB1, HSPA6, HSPH1, HUWE1, IGF2BP2, IL32, ILF3, INTS11, JMJD6, KAT6B, KIF1A, KIF20B, KIRREL1, KMT5A, LMNA, LSM14B, LTAP1, MAEA, MAP2K3, MAP2K7, MAPK1, MAPK8, MAT2B, MBNL1, MDM2, MEAF6, MED16, MED23, MED25, METTL13, MOB1A, MORF4L1, MSTO1, MYB, MYLK, MYO7A, NLRC5, NME1, NSUN5, ODF2, OGA, PABPC1L, PABPC3, PAK3, PARP14, PBRM1, PCBP3, PFKFB3, PKM, PML, POTEE, PPP1R7, PRKRA, PRMT1, PSMA7, PSMB9, PSMD6, PTBP2, PTBP3, PTOV1, PTPRC, RANGRF, RASGRP2, RBCK1, RBM23, RGP1, RHOT1, RNF216, RPA2, RTEL1, RTN3, RUNX1, SERBP1, SGSM3, SLCO4A1, SMARCD3, SREBF1, SRRT, SUMO3, TAPBP, TDP2, TMCO1, TOP2A, TRIM23, TRIM27, TSC2, TUBA1A, TUBA1C, TUBA3C, TUBA3D, TUBA4A, TUBB, TUBB6, TUT7, U2AF1L4, UBAP2L, UBE2D4, UBE2V1, UBE3A, UBE4B, UCHL5, VARS1, WIPI2, XPNPEP1, YBX2, YWHAG, YWHAH, ZC3HC1, ZFYVE28, ZNF573, ZNF676, ZNF76

Column: ncomms10963-s4.xlsx-Udeshi_et_all_2012_GG-sites-Unnamed_12
Caption: Supplementary Table 3Comparison with ubiquitomes
Genes (175): ABHD17A, ABI1, ACOT7, ACTB, ACTG1, ACTG2, ADAR, AHCYL1, AK2, ARL17A, ATP1A4, ATP2A2, ATXN3, AURKC, BCL11A, BRCC3, CAMK2G, CAPZB, CD46, CELF1, CELF2, CEP57, CKLF, CLTCL1, CNTROB, CPNE1, DDX11, DDX17, DGUOK, DNMT1, DYNLRB2, DYSF, EEF1A1, EEF1A2, EHMT1, EID1, EIF4A2, EIF4G1, ELF4, ELMO2, FCRLB, FGFR1, FLNB, FNBP1, GIGYF2, GLYR1, GNAS, GPS1, GTF2I, H1-4, H1-5, H2AC11, H2AC15, H2AC18, H3C6, HELLS, HJURP, HLTF, HM13, HNRNPAB, HNRNPD, HNRNPU, HNRNPUL1, HSP90AB1, HUWE1, IGF2BP2, IKZF1, IL32, ILF3, INTS11, JMJD6, KAT6B, KIF20B, KNL1, LMNA, LTAP1, MAGED4B, MAP2K3, MAP2K7, MAP4K4, MAPK1, MAPK8, MBNL1, MDM2, MED12, MED16, MED25, MORF4L1, MYH10, MYO7A, NFYC, NLRC5, NME1, NUP98, OGA, PABPC4, PARP14, PBRM1, PCBP3, PEX19, PKLR, PKM, PML, POLR1G, POTEE, PPFIA4, PPP1R7, PRMT1, PSMA7, PSMB8, PSMB9, PTBP2, PTBP3, PTPN6, PUF60, PUM1, RALY, RANGRF, RASGRP2, RBCK1, RBM23, RBM39, RGPD2, RHOA, RHOT1, RTEL1, RTN3, RUNX1, RUNX2, SERBP1, SETX, SLCO4A1, SMARCA4, SMARCD3, SMG7, SNRNP70, SNRPN, SPAG9, SRRT, SRSF2, STK26, SUMO1, SUMO3, TAPBP, TCF7, TDP2, TOP2A, TPM3, TRAF2, TRIM23, TRIM27, TSC2, TUBA1A, TUBA1C, TUBA3C, TUBA3D, TUBA3E, TUBA4A, TUBB, TUBB1, TUT7, U2AF1L4, UBAP2L, UBE2V1, UBE3A, UCHL5, UIMC1, YBX2, YWHAB, YWHAH, ZDHHC17, ZFYVE28, ZNF107, ZNF76, ZNG1F

Column: ncomms10963-s4.xlsx-Udeshi_et_all_2012_GG-sites-Unnamed_13
Caption: Supplementary Table 3Comparison with ubiquitomes
Genes (139): ABCG1, ABI1, ACOT7, ACTC1, ACTG1, ACTG2, ADAR, ANKHD1, ARHGEF7, ATP1A4, ATP2A1, ATXN3, AURKC, BCL11A, BRCC3, BTN3A2, CD46, CDC42BPA, CDK11B, CELF1, CELF2, CKLF, CLTCL1, DYNLRB2, DYSF, EEF1A2, EIF3L, EIF4A2, EIF4G1, ELF4, ESYT2, FCRLB, FGFR1, FNBP1, GDI1, GIGYF2, GLYR1, GNAI1, GNAS, GTF2I, H2AC11, H2AC16, H2AC19, H3C11, HELLS, HLA-A, HLTF, HNF1A, HNRNPAB, HNRNPD, HNRNPK, HSP90AB1, HSPA1A, IKZF1, IL32, ILF3, ITM2C, KAT6B, KIF20B, LMNA, MAEA, MAGEE1, MAP2K3, MAP2K7, MAPK8, MAT2B, MBNL1, MED12, MED16, MED23, MED25, MOB1B, MSTO1, MYB, MYLK, MYO7A, NBR1, NME1, NUP98, PABPC4, PABPC5, PARP14, PBRM1, PCBP3, PFDN6, PFKFB3, PHF8, PML, POTEF, PPP1R7, PRMT1, PSMB9, PTPRC, RANGRF, RASGRP2, RBCK1, RBM23, RGPD1, RHOA, RPS27A, RTEL1, RUNX1, RUNX2, SERBP1, SETX, SLCO4A1, SMARCA2, SMARCD3, SNRNP70, SNRPB, SON, SPTB, SRRT, SRSF1, SRSF2, STK3, SUMO3, SYDE1, TAPBP, TOP2A, TRIM27, TUBA1A, TUBA1C, TUBA3C, TUBA3D, TUBA8, TUBB, TXNRD1, U2AF1L4, UBE2D1, UBE2V1, XPNPEP1, YBX2, YWHAG, ZFYVE28, ZNF107, ZNF44, ZNF76, ZNG1B

Column: ncomms10963-s4.xlsx-Udeshi_et_all_2012_GG-sites-Unnamed_14
Caption: Supplementary Table 3Comparison with ubiquitomes
Genes (123): ABCG1, ABI1, ACACA, ACTA1, ACTC1, ACTG1, ADAR, ARHGEF7, ARL17A, ATP2C1, ATXN3, AURKC, BRCC3, BTN3A3, CAMK2B, CDK11B, CDK5RAP2, CELF1, CELF2, CLTCL1, CPNE1, DYNLRB1, DYSF, EEF1A1, EEF1A2, EHMT1, EIF4G1, FGFR1, FLNB, FNBP1, GDI1, GLYR1, GNAI1, GNAS, H2AC13, H2AC17, H3C8, H4C14, HELLS, HLA-A, HLTF, HM13, HNRNPC, HSP90AB1, HSPA1A, HSPA1B, HSPH1, IFT122, IGF2BP2, IKZF1, ILF3, KIF1B, KIF20B, MAEA, MAP4K4, MAPK10, MBNL1, MDM2, MED12, MED16, MED25, MORF4L1, MSTO1, MYH10, MYLK, MYO7A, NBR1, NLRC5, NME1, PABPC1, PABPC4, PABPC5, PARP14, PBRM1, PCBP3, PML, POTEF, PPFIA3, PRKRA, PTBP1, PTBP3, PTMA, PUF60, RALY, RANGRF, RASGRP2, RBM23, RBM39, RGPD2, RHOC, RPA2, RUNX1, RUNX2, SETX, SMARCA2, SMARCD3, SMG7, SNRNP70, SNRPB, SON, SREBF1, SRRT, STK3, TAPBP, TBCD, TCF7, TOP2A, TUBA1A, TUBA1C, TUBA3D, TUBB, TUBB2A, U2AF1L4, UBA52, UBAP2L, UBE2D1, UBE2V1, UBE3A, UCHL5, YWHAB, ZNF107, ZNF143, ZNF44

Column: ncomms10963-s4.xlsx-Udeshi_et_all_2012_GG-sites-Unnamed_15
Caption: Supplementary Table 3Comparison with ubiquitomes
Genes (108): ABI1, ACACA, ACTA1, ACTC1, ADAR, AIF1, ARL17A, ATP1A1, ATP2A1, ATP2C1, ATXN3, AURKC, BRCC3, BTN3A3, CALM2, CAMK2B, CD46, CDK11B, CELF1, CLTCL1, DYNLRB1, DYSF, EEF1A1, EEF1A2, ELF1, ELMO2, FCRLB, FLG, FLNB, GDI1, GLYR1, GNAS, GTF2I, H2AC15, H3C7, H4C1, HELLS, HM13, HNF1A, HNRNPU, HSP90AB1, HUWE1, IGF2BP2, IKZF1, ILF3, KIF1A, KIF20B, KRT8, LMNA, LTAP1, MAGED4, MAP2K7, MAPK9, MDM2, MED16, MED23, MED25, MYB, MYH10, NBR1, NFYC, NLRC5, PABPC1, PARP14, PBRM1, PCBP1, PCBP4, PKLR, PML, PSMB8, PTBP2, PTBP3, PTMA, PUM1, RANGRF, RAX, RBCK1, RBM23, RGPD2, RPS27A, RTEL1, RUNX1, SLCO4A1, SMARCA2, SMG7, SNRNP70, SON, SREBF1, SRRT, SRSF1, TAPBP, TPM3, TRAF2, TUBA1A, TUBA1C, TUBA3C, TUBB, TUBB2B, TUT7, U2AF1L4, UBAP2L, UBE2D1, UBE2V1, UCHL5, XPNPEP1, ZNF107, ZNF44, ZNG1F

Column: ncomms10963-s4.xlsx-Udeshi_et_all_2012_GG-sites-Unnamed_16
Caption: Supplementary Table 3Comparison with ubiquitomes
Genes (93): ABCG1, ABI1, ACTA1, ACTC1, ADAR, ARHGEF7, ARL17B, ATP1A1, ATXN3, AURKC, BAG6, BRCC3, BTN3A3, CALM3, CAMK2G, CD46, CDK11A, CDK5RAP2, CELF1, CELF2, CKLF, CLTCL1, CPNE1, DDX19B, DYNLRB1, DYSF, EEF1A2, EIF4G1, ELF1, FCRL2, FGFR1, GDI1, GNAL, GNAS, H2AC16, H3C12, H4C4, HELLS, HLA-C, HSP90AB1, HSPA4L, ILF3, ITM2C, KDM5B, KIF1A, KIF20B, KRT8, LTAP1, MAEA, MAP2K7, MAP4K4, MAPK9, MBNL1, MED12, MED16, MED23, MED25, MYO7A, NLRC5, PABPC1, PABPC4, PARP14, PBRM1, PCBP4, PML, PRKRA, PSMB8, PTBP2, PUF60, RALYL, RBCK1, RBM39, RHOC, RTEL1, RUNX1, SLCO4A1, STK26, TAPBP, TBCD, TCF7, TUBA1C, TUBA3C, TUBA3D, TUBB, TUT7, TXNRD1, UBB, UBE2D1, UBE2V1, UCHL5, ZNF441, ZNF493, ZNG1E

Column: ncomms10963-s4.xlsx-Udeshi_et_all_2012_GG-sites-Unnamed_17
Caption: Supplementary Table 3Comparison with ubiquitomes
Genes (83): ABCG1, ACTA1, ACTA2, ADAR, AIF1, ARHGEF7, ARL17A, ATP1A3, ATXN3, AURKC, BAG6, BTN3A3, CAMK2G, CELF1, CHL1, CKLF, CSNK2B, DYNLRB1, DYSF, EEF1A2, EIF4G1, ELMO2, FCRLB, FGFR1, FLNB, GNAL, GNAS, H2AC17, H2BC12, H3C10, H4C6, HELLS, HLA-A, HLA-B, HM13, HNF1A, HUWE1, IGF2BP2, IKZF1, ILF3, KIF1A, KRT8, LMNA, LTAP1, MAGED4B, MAP2K7, MAPK9, MED12, MED16, MED23, MED25, MYB, PABPC1, PARP14, PBRM1, PCBP4, PKM, PML, PSMB8, PTBP3, RALYL, RANGRF, RBCK1, RGP1, RTEL1, RUNX1, RUNX2, SLCO4A1, SMARCA2, SMG7, SPTB, SREBF2, TAP2, TAPBP, TUBA1C, TUBA3C, TUBA3D, TUBA3E, TUBB, TUBB3, UBC, UBE2V1, ZNF429

Column: ncomms10963-s4.xlsx-Udeshi_et_all_2012_GG-sites-Unnamed_18
Caption: Supplementary Table 3Comparison with ubiquitomes
Genes (81): ACTA1, ACTA2, ADAR, ARHGEF7, ATP2C1, AURKB, AURKC, BAG6, BTN3A3, CAMK2G, CD46, CDK11A, CDK5RAP2, CELF1, CELF2, CKLF, CPNE1, DDAH2, DDX11, DHX16, DYSF, EEF1A2, EIF4G1, FCRLB, FGFR1, GNAL, H2AC11, H2BC15, H3C2, H4C12, HELLS, HLA-A, HM13, HSP90AB1, HSPA1A, HSPA1L, HSPA4L, IGF2BP2, IKZF1, ILF3, KRT8, LTAP1, MAGEE1, MAP2K7, MAP4K4, MAPK9, MBNL1, MED12, MED16, MED25, PABPC1, PBRM1, PCBP4, PML, PROK2, PSMB8, PTBP1, PUF60, PUM1, RALYL, RANGRF, RBCK1, RBM39, RGPD2, RHOA, RPS27A, RUNX1, SLCO4A1, SMARCA2, STK25, TAP2, TAPBP, TCF7, TUBA1C, TUBA3D, TUBA3E, TUBB, UBE2V1, UCHL5, ZNF14, ZNF595

Column: ncomms10963-s4.xlsx-Udeshi_et_all_2012_GG-sites-Unnamed_19
Caption: Supplementary Table 3Comparison with ubiquitomes
Genes (72): ABCG1, ABI1, ACTA2, ACTB, ADAR, ARL17A, ATP2C1, AURKA, BTN3A3, CAMK2G, CD46, CDK11A, CELF1, CELF2, DDX11, DYNLRB1, DYSF, FLG, FLNB, GNAL, H2AC11, H2BC12, H2BC15, H3C1, H4C11, HELLS, HLA-A, HM13, HNF1A, HSPA1A, HSPA1L, HUWE1, IKZF1, ILF3, KRT7, MAEA, MAPK9, MBNL1, MC1R, MED16, MED23, MED25, PABPC1, PBRM1, PCBP4, PKM, PML, PTBP2, PUM1, RALYL, RANGRF, RGPD1, RHOA, RTEL1, RUNX1, RUNX3, SMARCA2, SMG7, SREBF2, STK24, STK25, TAP2, TRIM26, TUBA1C, TUBA3C, TUBB, TUT7, TXNRD1, UBE2V1, UCHL5, ZNF14, ZNG1F

Column: ncomms10963-s4.xlsx-Udeshi_et_all_2012_GG-sites-Unnamed_20
Caption: Supplementary Table 3Comparison with ubiquitomes
Genes (73): ABCG1, ABI1, ACTA2, ACTG1, ACTG2, ADAR, ARHGEF7, ARL17A, AURKA, BTN3A3, CAMK2G, CDK11A, CELF1, CELF2, CPNE1, DDX11, DYSF, EIF4G1, FCRLB, FGFR1, FLNB, GNAS, H2AC12, H2AC13, H2BC12L, H3C2, H4C3, HELLS, HLA-A, HLA-B, HM13, HSP90AB1, HSPA1B, IGF2BP2, IKZF1, ILF3, LMNB2, MAEA, MAGED4, MAP2K7, MAP4K4, MAPK9, MED12, MED25, PABPC1, PBRM1, PCBP4, PKM, PML, PSMB9, PTBP2, PUF60, RANGRF, RGPD2, RPS27A, RTEL1, RUNX1, RUNX3, SMARCA2, SON, SREBF2, STK25, TBCD, TCF7, TUBA1C, TUBA3D, TUBB, TUT7, UBE2V1, UCHL5, ZNF595, ZNF699, ZNG1E

Column: ncomms10963-s4.xlsx-Udeshi_et_all_2012_GG-sites-Unnamed_21
Caption: Supplementary Table 3Comparison with ubiquitomes
Genes (58): ABI1, ACTG1, ACTG2, ADAR, ARHGEF7, ARL17B, AURKA, BTN3A3, CAMK2G, CD46, CELF2, DYSF, EIF4G1, FCRL2, FGFR1, GNAS, H2AC13, H2AC15, H2BC17, H2BC5, H3C3, H4C8, HELLS, HLA-A, HM13, HSPA4, HSPA6, IGF2BP2, ILF3, KRT7, MAP2K7, MAPK10, MED12, MED23, MED25, PABPC1, PBRM1, PCBP4, PKM, PML, PSMB8, PSMB9, PUM1, RANGRF, RTEL1, RUNX1, SMG7, SON, STK24, TCF4, TUBA3C, TUBA3D, TUBB, TXNRD2, UBC, UBE2V1, ZNF433, ZNF493

Column: ncomms10963-s4.xlsx-Udeshi_et_all_2012_GG-sites-Unnamed_22
Caption: Supplementary Table 3Comparison with ubiquitomes
Genes (65): ABCG1, ABI1, ACTC1, ACTG2, ADAR, ARL17A, ATP2C1, AURKA, CAMK2G, CDK11A, CDK5RAP2, CPNE1, DHX16, DYSF, EIF4G1, FCRLB, FGFR1, FLNB, GNAS, H2AC16, H2BC17, H2BC5, H3C4, H4C2, HELLS, HLA-A, IGF2BP2, IKZF1, ILF3, MAEA, MAGED4B, MAP4K4, MAPK10, MED12, MED23, MED25, PABPC1, PABPC3, PBRM1, PCBP4, PKM, PML, PSMB9, PTBP1, PUF60, PUM1, RGPD8, RUNX1, RUNX3, SMARCA2, SMG7, SON, SPTB, STK25, TCF7L2, TUBA1C, TUBA3D, TUBB, TUBB3, TXNRD2, UBE2V1, UCHL5, ZNF442, ZNF730, ZNG1E

Column: ncomms10963-s4.xlsx-Udeshi_et_all_2012_GG-sites-Unnamed_23
Caption: Supplementary Table 3Comparison with ubiquitomes
Genes (56): ABCG1, ABI1, ACTC1, ACTG2, ADAR, ARHGEF7, ATP2C1, AURKA, CAMK2G, CDK11A, CELF2, DDX19B, DYSF, EIF4G1, FCRLB, FLG, GNAS, H2AC12, H2AC14, H2AC17, H2BC17, H2BC5, H3C6, H4C5, HELLS, HLA-A, HM13, HSPA1L, HSPA4, IKZF1, ILF3, KRT7, MAGEE1, MAP4K4, MAPK10, MED23, MED25, PABPC1, PABPC3, PBRM1, PCBP4, PML, PSMB9, PTBP2, PUM1, RANGRF, RTEL1, RUNX1, STK25, TCF4, TUBA1C, TUBA3D, TUBB, UBE2V1, ZNF92, ZNG1F

Column: ncomms10963-s4.xlsx-Udeshi_et_all_2012_GG-sites-Unnamed_24
Caption: Supplementary Table 3Comparison with ubiquitomes
Genes (51): ABI1, ACTA1, ACTG2, ADAR, ARHGEF7, AURKA, CAMK2G, CDK11A, CELF2, CPNE1, DYSF, EIF4G1, FGFR1, FLNB, GNAS, H2AC13, H2AC14, H2BC5, H2BC9, H3C7, H4C13, HELLS, HM13, HSPA1L, IGF2BP2, IKZF1, ILF3, MAPK10, MED25, PABPC1, PABPC3, PBRM1, PCBP1, PML, PTBP2, PUF60, PUM1, RANGRF, RGPD8, RTEL1, RUNX1, STK25, TCF7L2, TUBA1C, TUBB, TUT7, TXNRD2, UBE2V1, UCHL5, ZFP36, ZNF98

Column: ncomms10963-s4.xlsx-Udeshi_et_all_2012_GG-sites-Unnamed_25
Caption: Supplementary Table 3Comparison with ubiquitomes
Genes (49): ABI1, ACTA1, ACTG2, ADAR, ARHGEF7, AURKA, CAMK2G, CELF2, DDAH2, DDX39A, DYSF, EIF4G1, FCRLB, FGFR1, FLNB, GNAS, H2AC7, H2BC5, H2BC9, H3C8, H4C9, HELLS, HLA-A, HM13, HSPA1A, IGF2BP1, IKZF1, MAPK10, MED23, MED25, PABPC1, PML, PTBP3, RANGRF, RGPD8, RTEL1, RUNX1, RUNX3, STK25, TCF4, TUBA1C, TUBB, TUBB3, TUT7, TXNRD2, UBE2V1, ZNF430, ZNF823, ZNG1B

Column: ncomms10963-s4.xlsx-Udeshi_et_all_2012_GG-sites-Unnamed_26
Caption: Supplementary Table 3Comparison with ubiquitomes
Genes (38): ACTA1, ACTA2, ACTG2, AURKA, BAG6, CDK11A, CELF2, CPNE1, DYSF, EIF4G3, FGFR1, GNAS, H2AC14, H2AC7, H2BC18, H2BC26, H2BC5, H3C10, H4C14, HELLS, HLA-A, HSPA6, IGF2BP1, KRT7, MAPK8, MED25, PML, RGPD2, RUNX1, RUNX3, STK25, TCF7L2, TUBA1C, TUBB6, UBE2V1, UCHL5, ZNF573, ZNG1A

Column: ncomms10963-s4.xlsx-Udeshi_et_all_2012_GG-sites-Unnamed_27
Caption: Supplementary Table 3Comparison with ubiquitomes
Genes (40): ACTA1, ACTA2, ACTG2, ARHGEF7, CAMK2B, CDK11A, DHX16, DYSF, EIF4G3, FLG, FLNB, GNAS, H2AC14, H2AJ, H2BC14, H2BC26, H2BC9, H3C11, HELLS, HLA-A, IGF2BP1, IKZF1, MAPK8, MED23, MED25, PABPC1L, PML, PSMB8, PSMB9, PTBP3, RGPD5, RTEL1, RUNX1, SON, TRIM26, TXNRD2, UBE2V1, ZNF273, ZNF440, ZNG1A

Column: ncomms10963-s4.xlsx-Udeshi_et_all_2012_GG-sites-Unnamed_28
Caption: Supplementary Table 3Comparison with ubiquitomes
Genes (35): ACTA1, ACTA2, ARHGEF7, AURKA, CAMK2B, CDK11A, CPNE1, DYSF, FGFR1, FLNB, GNAT3, H2AJ, H2BC14, H2BC9, H3C12, H4C1, HELLS, HLA-C, IKZF1, MAPK8, MED23, MED25, PABPC1L, PML, RGPD6, RTEL1, RUNX1, RUNX3, SON, TCF4, TXNRD2, UCHL5, ZBP1, ZNF675, ZNG1A

Column: ncomms10963-s4.xlsx-Udeshi_et_all_2012_GG-sites-Unnamed_29
Caption: Supplementary Table 3Comparison with ubiquitomes
Genes (36): ACTA1, ACTA2, CAMK2B, DDAH2, DYSF, FGFR1, FLNB, GNAO1, H2AC12, H2AC20, H2AJ, H2BC12, H2BC18, H2BC9, H3C14, H4C2, HELLS, HLA-C, HSPA6, IGF2BP1, IKZF1, MAPK8, MED23, MED25, PML, PTBP3, RTEL1, RUNX1, SON, TCF7L2, TUBB, TXNRD2, UBE2V1, ZNF44, ZNF675, ZNG1A

Column: ncomms10963-s4.xlsx-Udeshi_et_all_2012_GG-sites-Unnamed_30
Caption: Supplementary Table 3Comparison with ubiquitomes
Genes (30): ACTA1, ARHGEF7, AURKA, CDK11B, CPNE1, DDX19B, DYSF, FGFR1, FLNB, GNAT2, H2AC13, H2AC20, H2BC14, H2BC18, H3C14, H4C3, HELLS, HLA-A, IKZF1, MAPK8, PML, PTBP3, RGPD5, RUNX1, TCF4, UBE2V1, UCHL5, ZNF44, ZNF708, ZNG1A

Column: ncomms10963-s4.xlsx-Udeshi_et_all_2012_GG-sites-Unnamed_31
Caption: Supplementary Table 3Comparison with ubiquitomes
Genes (24): ACTA2, ACTG2, ARHGEF7, CAMK2G, FLG, FLNB, GNAT2, H2AC20, H2BC12, H2BC14, H3C15, H4C4, HELLS, HLA-A, HLA-C, MAPK8, MED23, RGPD6, RUNX1, TCF7L2, UBE2V1, ZNF44, ZNF708, ZNG1A

Column: ncomms10963-s4.xlsx-Udeshi_et_all_2012_GG-sites-Unnamed_33
Caption: Supplementary Table 3Comparison with ubiquitomes
Genes (21): ACTG2, BAG6, CDK11B, FGFR1, FLNC, H2AC14, H2BC12, H3C13, H4C6, HLA-A, HLA-C, IKZF1, MAPK8, MED23, PTBP3, RGPD3, RUNX1, SASH1, ZNF248, ZNF708, ZNG1E

Column: ncomms10963-s4.xlsx-Udeshi_et_all_2012_GG-sites-Unnamed_34
Caption: Supplementary Table 3Comparison with ubiquitomes
Genes (20): ACTG2, ARHGEF7, CDK11B, FGFR1, FLNC, H2AC7, H2BC12, H3-4, H3-7, H4C8, HLA-A, HLA-C, IKZF1, MAPK9, MED23, RGPD2, RUNX1, SON, TUBB, ZNF92

Column: ncomms10963-s4.xlsx-Udeshi_et_all_2012_GG-sites-Unnamed_35
Caption: Supplementary Table 3Comparison with ubiquitomes
Genes (21): ACTA1, ACTB, ARHGEF7, CAMK2B, CDK11A, DDX39A, FLG, FLNC, GNAT1, H2AC7, H2BC12, H2BC12L, H3-4, H4C9, HLA-A, IKZF1, MAPK9, RUNX1, SON, TCF7L2, ZNF675

Column: ncomms10963-s4.xlsx-Udeshi_et_all_2012_GG-sites-Unnamed_36
Caption: Supplementary Table 3Comparison with ubiquitomes
Genes (19): CAMK2B, CDK11A, FGFR1, FLNC, GNAT1, H2AJ, H2BC12L, H3-7, H4C11, HLA-A, HLA-B, HLA-C, MAPK9, RGP1, RUNX1, SON, TUBB, ZNF519, ZNF573

Column: ncomms10963-s4.xlsx-Udeshi_et_all_2012_GG-sites-Unnamed_37
Caption: Supplementary Table 3Comparison with ubiquitomes
Genes (19): ACTA2, ARHGEF7, CAMK2G, CDK11A, DDX19B, FGFR1, FLNC, GNAI3, H2AC20, H4C12, HLA-A, HLA-B, MAPK9, RGPD2, RUNX1, TCF4, ZNF257, ZNF878, ZNG1E

Column: ncomms10963-s4.xlsx-Udeshi_et_all_2012_GG-sites-Unnamed_38
Caption: Supplementary Table 3Comparison with ubiquitomes
Genes (13): ARHGEF7, FGFR1, FLNA, H2AC20, H4C13, HLA-A, HLA-B, HLA-C, MAPK9, RGPD1, TCF7L2, ZNF257, ZNF573

Column: ncomms10963-s4.xlsx-Udeshi_et_all_2012_GG-sites-Unnamed_39
Caption: Supplementary Table 3Comparison with ubiquitomes
Genes (12): ARHGEF7, CDK11B, FLG, FLNA, H4C14, HLA-A, HLA-B, MAPK9, RGPD2, TCF7L2, TUBB, ZNF57

Column: ncomms10963-s4.xlsx-Udeshi_et_all_2012_GG-sites-Unnamed_40
Caption: Supplementary Table 3Comparison with ubiquitomes
Genes (12): CDK11A, FGFR1, FLNA, GNAI2, H4C14, HLA-A, HLA-B, HLA-C, MAPK10, TUBB, ZNF492, ZNF57

Column: ncomms10963-s4.xlsx-Udeshi_et_all_2012_GG-sites-Unnamed_41
Caption: Supplementary Table 3Comparison with ubiquitomes
Genes (16): ARHGEF7, CAMK2B, CDK11A, FGFR1, FLNA, GNAI2, H4C15, HLA-A, HLA-B, HLA-C, MAPK10, SON, TCF4, TUBB, ZNF57, ZNF626

Column: ncomms10963-s4.xlsx-Udeshi_et_all_2012_GG-sites-Unnamed_42
Caption: Supplementary Table 3Comparison with ubiquitomes
Genes (13): ARHGEF7, CAMK2B, CDK11A, FGFR1, FLNA, H4C16, HLA-A, MAPK10, SON, TCF7L2, TUBB, ZNF426, ZNF714

Column: ncomms10963-s4.xlsx-Udeshi_et_all_2012_GG-sites-Unnamed_43
Caption: Supplementary Table 3Comparison with ubiquitomes
Genes (10): FLG, FLNA, GNAI1, HLA-A, HLA-B, MAPK9, SON, TCF4, ZNF564, ZNF714

Column: ncomms10963-s4.xlsx-Udeshi_et_all_2012_GG-sites-Unnamed_44
Caption: Supplementary Table 3Comparison with ubiquitomes
Genes (12): ARHGEF7, CAMK2B, CDK11B, DDX19B, FGFR1, GNAO1, HLA-A, HLA-B, MAPK8, TCF7L2, ZNF382, ZNF92

Column: ncomms10963-s4.xlsx-Udeshi_et_all_2012_GG-sites-Unnamed_45
Caption: Supplementary Table 3Comparison with ubiquitomes
Genes (10): CAMK2B, FGFR1, FLNA, HLA-A, HLA-B, HLA-C, MAPK8, TCF4, ZNF382, ZNF92

Column: ncomms10963-s4.xlsx-Udeshi_et_all_2012_GG-sites-Unnamed_47
Caption: Supplementary Table 3Comparison with ubiquitomes
Genes (9): BAG6, CDK11B, FLG, FLNA, HFE, HLA-A, HLA-B, TCF4, ZNF382

Column: ncomms10963-s4.xlsx-Udeshi_et_all_2012_GG-sites-Unnamed_48
Caption: Supplementary Table 3Comparison with ubiquitomes
Genes (10): CAMK2G, CDK11B, FGFR1, HLA-A, HLA-B, HLA-C, SON, TCF7L2, ZNF273, ZNF382

Column: ncomms10963-s4.xlsx-Udeshi_et_all_2012_GG-sites-Unnamed_49
Caption: Supplementary Table 3Comparison with ubiquitomes
Genes (7): CDK11A, FGFR1, HLA-A, HLA-B, SON, ZNF253, ZNF77

Column: ncomms10963-s4.xlsx-Udeshi_et_all_2012_GG-sites-Unnamed_51
Caption: Supplementary Table 3Comparison with ubiquitomes
Genes (8): CAMK2B, CDK11B, DDX19B, FLG, HLA-A, HLA-B, ZNF253, ZNF852

Column: ncomms10963-s4.xlsx-Udeshi_et_all_2012_GG-sites-Unnamed_52
Caption: Supplementary Table 3Comparison with ubiquitomes
Genes (7): CAMK2B, FGFR1, HLA-A, HLA-B, LEF1, ZNF136, ZNF253

Column: ncomms10963-s4.xlsx-Udeshi_et_all_2012_GG-sites-Unnamed_53
Caption: Supplementary Table 3Comparison with ubiquitomes
Genes (6): CDK11B, FGFR1, HLA-A, HLA-B, ZNF100, ZNF559

Column: ncomms10963-s4.xlsx-Udeshi_et_all_2012_GG-sites-Unnamed_55
Caption: Supplementary Table 3Comparison with ubiquitomes
Genes (9): BAG6, CDK11B, FLG, HLA-B, HLA-C, HNF1A, SON, ZNF141, ZNF846

Column: ncomms10963-s4.xlsx-Udeshi_et_all_2012_GG-sites-Unnamed_56
Caption: Supplementary Table 3Comparison with ubiquitomes
Genes (7): CDK11B, FGFR1, HLA-B, SON, TCF7, ZNF141, ZNF20

Column: ncomms10963-s4.xlsx-Udeshi_et_all_2012_GG-sites-Unnamed_57
Caption: Supplementary Table 3Comparison with ubiquitomes
Genes (8): CDK11A, FGFR1, HLA-B, HLA-C, HNF1A, SON, ZNF20, ZNF253

Column: ncomms10963-s4.xlsx-Udeshi_et_all_2012_GG-sites-Unnamed_58
Caption: Supplementary Table 3Comparison with ubiquitomes
Genes (8): CDK11B, DDX19B, FGFR1, HLA-B, TCF7, TUBB, ZNF682, ZNF852

Column: ncomms10963-s4.xlsx-Udeshi_et_all_2012_GG-sites-Unnamed_60
Caption: Supplementary Table 3Comparison with ubiquitomes
Genes (7): CDK11B, FGFR1, HLA-B, HLA-C, LEF1, ZNF490, ZNF506

Column: ncomms10963-s4.xlsx-Udeshi_et_all_2012_GG-sites-Unnamed_62
Caption: Supplementary Table 3Comparison with ubiquitomes
Genes (6): CDK11B, HLA-B, LEF1, SON, ZNF253, ZNF439

Column: ncomms10963-s4.xlsx-Udeshi_et_all_2012_GG-sites-Unnamed_63
Caption: Supplementary Table 3Comparison with ubiquitomes
Genes (8): BAG6, CDK11A, HLA-B, HLA-C, HNF1A, SON, ZNF20, ZNF253

Column: ncomms10963-s4.xlsx-Udeshi_et_all_2012_GG-sites-Unnamed_64
Caption: Supplementary Table 3Comparison with ubiquitomes
Genes (7): CDK11A, HLA-A, HLA-B, SON, TCF7, ZNF253, ZNF563

Column: ncomms10963-s4.xlsx-Udeshi_et_all_2012_GG-sites-Unnamed_65
Caption: Supplementary Table 3Comparison with ubiquitomes
Genes (7): CDK11A, DDX19B, HLA-A, HLA-B, HNF1A, ZNF117, ZNF823

Column: ncomms10963-s4.xlsx-Udeshi_et_all_2012_GG-sites-Unnamed_67
Caption: Supplementary Table 3Comparison with ubiquitomes
Genes (6): CDK11B, HLA-B, HLA-C, HNF1A, ZNF25, ZNF486

Column: ncomms10963-s4.xlsx-Udeshi_et_all_2012_GG-sites-Unnamed_70
Caption: Supplementary Table 3Comparison with ubiquitomes
Genes (7): CDK11B, HLA-B, SON, TCF7, ZNF100, ZNF25, ZNF536

Column: ncomms10963-s4.xlsx-Udeshi_et_all_2012_GG-sites-Unnamed_72
Caption: Supplementary Table 3Comparison with ubiquitomes
Genes (5): CDK11B, HLA-B, TCF7, ZNF431, ZSCAN20

Column: ncomms10963-s4.xlsx-Udeshi_et_all_2012_GG-sites-Unnamed_73
Caption: Supplementary Table 3Comparison with ubiquitomes
Genes (6): HLA-B, HLA-C, TCF3, ZNF714, ZNF763, ZSCAN20

Column: ncomms10963-s4.xlsx-Udeshi_et_all_2012_GG-sites-Unnamed_74
Caption: Supplementary Table 3Comparison with ubiquitomes
Genes (6): CDK11B, HLA-C, TCF7L1, ZNF491, ZNF714, ZSCAN20

Column: ncomms10963-s4.xlsx-Udeshi_et_all_2012_GG-sites-Unnamed_76
Caption: Supplementary Table 3Comparison with ubiquitomes
Genes (5): CDK11B, HLA-C, TCF7L2, ZNF670, ZSCAN20

Column: ncomms10963-s4.xlsx-Udeshi_et_all_2012_GG-sites-Unnamed_77
Caption: Supplementary Table 3Comparison with ubiquitomes
Genes (5): CDK11B, HLA-B, HLA-C, ZNF625, ZSCAN20

Column: ncomms10963-s4.xlsx-Udeshi_et_all_2012_GG-sites-Unnamed_79
Caption: Supplementary Table 3Comparison with ubiquitomes
Genes (5): CDK11B, HLA-B, HLA-C, ZNF124, ZNF197

Column: ncomms10963-s4.xlsx-Udeshi_et_all_2012_GG-sites-Unnamed_82
Caption: Supplementary Table 3Comparison with ubiquitomes
Genes (5): CDK11A, HLA-B, HLA-C, ZNF124, ZSCAN20

Column: ncomms10963-s4.xlsx-Udeshi_et_all_2012_GG-sites-Unnamed_83
Caption: Supplementary Table 3Comparison with ubiquitomes
Genes (5): CDK11A, HLA-B, HLA-C, ZNF440, ZSCAN20

Column: ncomms10963-s4.xlsx-Udeshi_et_all_2012_GG-sites-Unnamed_86
Caption: Supplementary Table 3Comparison with ubiquitomes
Genes (5): BAG6, HLA-A, HLA-B, ZNF443, ZSCAN20
